Paper: PMC10800918
Gene lists read by software from the paper's tables and supplementary files (Rummagene). Names were converted to human gene symbols, whatever the organism studied; row order is not kept.

Column: Table_2.xlsx-Foglio2-Supplementary_Table_2_Cancer_predisposition_gene_list
Genes (250): CYLD, POLD1, EXT1, MITF, NTRK1, SETBP1, MC1R, NFIX, ANKRD26, SERPINA1, APC, GLI3, BRIP1, TSC1, XRCC3, TP53, MEN1, PRF1, ABCB11, PDGFRB, FAN1, BUB1B, FANCE, FANCA, MAP2K2, PTPN13, FAH, AIP, HNF1A, HMBS, SDHA, FANCI, LMO1, AGL, WAS, HOXB13, TMEM127, CDKN1C, GBA1, RAF1, EZH2, SOS1, PRKAR1A, CDH1, PTPN11, G6PC1, MRE11, BARD1, SMARCB1, SMARCE1, SH2B3, ERCC3, GALNT12, ITK, FLCN, FANCD2, FANCG, STAT3, TSHR, PTEN, PMS1, NOP10, PAX5, RB1, PDGFRA, ATM, CDK4, RAD51D, NF2, RIT1, BRCA1, SDHAF2, RAD51, TERT, KIT, LIN28B, SMARCA4, EDNRB, PINK1, NEFL, FANCM, ERBB4, LZTR1, WRN, NBN, SUFU, IDH2, MSH6, NTHL1, NSD1, RUNX1, CDKN2B, NKX2-1, MSX1, FANCL, TSR2, CEBPA, POLQ, GATA1, SPOP, PAX6, FOXE1, PARN, APOBEC3B, RECQL4, CXCR4, ERCC5, CBL, HRAS, CREBBP, PHOX2B, HABP2, MUTYH, TFAP2A, CHEK2, SOS2, CEP57, MLH1, CDKN1B, CTR9, GATA2, ERCC1, WRAP53, SAMD9, SAMD9L, XPA, UROD, ATR, CDC73, CPZ, SDHC, DUSP12, ELP1, BLM, WT1, FGFR2, PHF6, FANCF, SOX10, PRSS1, SRP72, GALNT14, MSH2, SLC25A13, ELANE, BRAF, SBDS, GREM1, DOCK8, ACD, HFE, SH2D1A, GSKIP, TSC2, SMARCA2, DIS3L2, DICER1, NHP2, FANCC, ATRX, MPL, HSD17B12, RAD51C, EXT2, RFWD3, PMS2, BRCA2, PTCH1, EGFR, MAP2K1, PPOX, GJB2, DHCR7, TP63, PALB2, MTAP, BAP1, REST, TBXT, SLX4, AR, POLE, ERCC2, GDNF, EP300, GPC3, RAD50, FAT1, FAS, EPCAM, AXIN2, ATG2B, MET, KIF1B, DKC1, BMPR1A, NRAS, TGFBR1, FANCB, DDB2, SDHD, TRIM37, MAX, MLF1, L2HGDH, SMAD4, HACE1, POT1, SPRTN, FH, ROS1, ASXL1, FEN1, PBRM1, IDH1, KRAS, RET, IPMK, KMT2D, MSH3, CDH10, RTEL1, VHL, CDKN2A, ZEB2, SDHB, CTC1, NF1, POLH, SMO, TINF2, FMR1, DDX41, COL7A1, ALK, SHOC2, FGFR3, XPC, NOTCH3, GPC4, TGFBR2, GNAS, RHBDF2, IKZF1, ETV6, SRY, PTCH2, KDR, ERCC4, STK11
